Source: Rummagene, which extracts columns of genes from supplementary tables. Genes are given as human symbols even where the study used another organism, and not in the table's order.

Genes (6): ABCB1, CDA, DPYD, ENOSF1, MTHFR, TYMS
Column: fphar-08-00736.nxml--Gene
Caption: Table **1**  List of pharmacogenomics germline variants associated or potentially associated with toxicity or drug response in CRC patientsDPYDTYMSENOSF1MTHFRABCB1CDA

Paper: PMC5644034
